Paper: PMC5654951
Gene lists read by software from the paper's tables and supplementary files (Rummagene). Names were converted to human gene symbols, whatever the organism studied; row order is not kept.

Column: Table_3.XLSX-Supplementary_Table_3-Unnamed_4
Caption: Click here for additional data file
Genes (359): SLC15A2, AKAP6, MYO3A, RHBDL3, LGSN, CSMD1, LAMA1, FAT3, PGM5, ZFPM2, ATOSA, HINFP, ZNF277, DGKH, AGMO, QSOX2, CRACDL, SCYL3, BTNL8, ITPR2, TTC16, USP28, PSMD13, ENTREP1, FGFR4, HECW1, SIRPB1, DNASE1L1, SNTB1, DOLPP1, MCMBP, KCND2, FDX2, PHLPP2, MAP2K3, SLC8A1, GOSR1, PHF11, USP9X, ANKFN1, KANK2, FAM227B, DNAH10, COL4A3, ABCA10, ADAM22, PMS2, UNC5A, SLC4A10, RAC1, TBC1D14, SMARCD3, SLC4A5, AKAP3, DUOX2, NFATC2IP, SLC6A4, UNC79, MYL6B, LARS1, DNMBP, ZDHHC7, ANK2, KLF13, ZNF274, SYTL5, ZNF451, LMLN, SCN2A, AKAP12, AFF3, ZNF136, WDR72, CSPG4, SCAF8, NOX4, PLCB4, IPO9, RFX1, SLC8A2, SLC16A7, DCDC2, NFATC4, SPATA31H1, ESYT1, CEACAM8, TMEM237, COL6A6, PNPLA6, ASPHD2, SMC5, VCL, CLCA2, PARG, GPC5, HELLS, SLC30A8, RELN, ACADS, FBXO32, FUBP3, NARS1, RUBCN, GDF9, KIF20B, TBC1D32, DNER, TNS3, ECI1, ANKRD17, EPHB3, CNTNAP3, CD22, RIMBP3, ZNF569, PDE7B, BAZ2A, SLC27A5, NCOA6, C3AR1, PPP1R26, FAT4, FCGBP, RNF4, PRAMEF1, RAI2, MUC4, ERCC3, FRMPD4, PIGU, DENND4A, ATP12A, DENND3, BEND3, HMCN1, PPRC1, BRWD3, COQ3, NFIB, CNOT2, DBNDD1, GPR87, PGAP2, POLR3E, OR2A14, TOPBP1, GPC4, GCN1, SSPN, DNAH17, KDM3B, MECP2, VWCE, OR8A1, TCEA3, MKI67, NEK11, ZNF169, USP31, TTN, EIF2AK3, TGM1, MTMR11, SCN8A, POTEG, MUC6, CLCN5, ITGAV, BCS1L, PRKG1, CHL1, THOC2, MEIS1, MYLK, LAMA3, DENND5B, TMA16, ASPRV1, AGFG2, CDKL5, DGKI, AVPR2, ELAPOR1, ESYT3, FOXD4, FLRT2, ITGA5, OR2L13, AQR, RASGRP1, RFX6, ROS1, CCNB3, FAP, LRBA, PXMP4, IGSF1, LONRF2, DDX19B, TBC1D3, RTN3, SVOPL, ADGRG4, STC1, ZNF79, ASB4, CFAP91, ABCA13, WWP1, PMFBP1, GPM6A, TNC, PDE4A, LRRC4C, TTBK2, FGF7, PRKCB, IL7R, ARHGEF12, PPP4R4, PRSS12, LRP4, KIF3B, DCHS2, TNS1, COL12A1, NBEA, MRM1, BMP5, SMARCA4, CX3CL1, TRPM8, BRWD1, TNR, THRB, GIGYF1, PABIR3, CDK4, COL5A2, NLGN1, SMARCAD1, GNL3L, RYR1, MAPT, CALCR, ZBTB9, SLC49A4, NAV2, ENTPD7, CAP2, ADGRG3, ADGRL3, COLGALT1, PCDHGA12, ASTN1, FBN2, HIVEP1, TP63, CEP135, CNOT9, FKRP, PCDHB11, USP42, ADAM19, MEF2D, FAT2, RYR3, ATP1A3, MMP1, TMEM68, PCDHB5, TARBP1, PSG8, MYO19, AOC2, COL4A6, DHX36, KCNH5, LGALS9, FSIP2, TTC7A, OAS1, ZNF607, GDAP1, PHYKPL, MYO9A, WDR59, MXD1, CDH18, XYLT1, GAK, MS4A6E, CKAP5, SH2D2A, UTP25, RTL1, PRAMEF11, MIA2, PARN, ZC4H2, SLC26A9, CHRM3, TSNARE1, SACK1B, GRIA2, INSC, TGFB1I1, GOLGA3, COL4A2, PTCHD1, ARHGAP17, ERICH3, TMEM127, ZNF804A, FBXO39, FYB1, TBX15, TSHR, SIVA1, VSTM4, MANEA, SNX24, POLH, RAPGEF5, ARHGAP20, PCDHGA1, MED12L, MTPAP, DNAH8, CUBN, FST, RNF11, SLC38A1, SLAMF9, ENPEP, ZBTB7B, ANK1, EPRS1, PAFAH2, CFAP43, CFAP251, PATJ, NBPF15, STOX1, ASPM, CPNE8, MYOCD, PLEKHA7, SRCIN1, NBAS, PFAS, PGR, DCTN3, DRP2, FBRS, COA6, OR1C1, RPAP1, EPB41
